Paper: PMC10027033
Source: Rummagene, which extracts columns of genes from supplementary tables. Genes are given as human symbols even where the study used another organism, and not in the table's order.

Column: hs9-7-e871-s001.docx-2-Gene
Genes (41): IL7R, ASXL1, KRAS, STAT5B, PHF6, KMT2D, EED, EZH2, ETV6, TET2, ZEB1, SH2B3, GATA3, NF1, PTEN, PIK3CA, BCL11B, CTCF, DNM2, TET3, RUNX1, DNMT3A, EP300, TP53, SUZ12, PTPN11, SETD2, WT1, LEF1, JAK1, NRAS, IDH2, NOTCH1, KMT2A, JAK3, PIK3R1, FBXW7, AKT1, FLT3, PTPN2, IDH1
